Paper: PMC2970629
Gene lists read by software from the paper's tables and supplementary files (Rummagene). Names were converted to human gene symbols, whatever the organism studied; row order is not kept.

Column: v1.xml-Table_1-Also_Known_As
Genes (5): MMP14, MMP15, MMP16, MMP17, MMP24
